Paper: PMC11358128 (part 3 of 3)
Gene lists read by software from the paper's tables and supplementary files (Rummagene). Names were converted to human gene symbols, whatever the organism studied; row order is not kept.

Column: DataSheet2.xlsx-ALL_DEGs-Gene_id
Genes (289): ABCA2, ABCC9, ABCF2-H2BK1, ABHD17A, ACCS, ACHE, ADAM12, AGT, AIF1, AIRE, AJAP1, ANKRD9, ANKS1B, ANLN, ANP32B, AOC3, AP2A1, ARHGAP23, ARVCF, ASCL2, ATP6V0C, B9D1, BLVRB, BMP1, BTNL9, C12orf42, C15orf61, C1orf122, C2, C4B, CALD1, CARM1, CARMIL3, CBX2, CCDC34, CCDC78, CCNA2, CCNB1, CEACAM6, CEBPB, CEBPD, CFAP45, CFDP1, CHAC1, CHMP4A, CIMAP1B, CIRSR, CLEC2B, CLYBL, CNBD2, CNRIP1, COMTD1, CORO7-PAM16, CRISP3, CRYBG2, CTH, DEFA1, DHRS13, DIPK1B, DLGAP3, DLK2, DNAAF4, DNAJC1, DNAJC7, DNTTIP2, DONSON, EEF1A2, EEF1AKMT1, EIF5B, ENAH, ERF, ERGIC2, ESM1, ESPN, EXO1, FAM111B, FAM161B, FECH, FEM1A, FHDC1, FHIT, FIGNL2, FLT4, FOLR3, FRG1, FSTL4, FXN, GABRG2, GALNT8, GBP2, GIPR, GNA12, GP1BB, GPATCH4, GPR146, GSTM3, GTSF1, H2AC25, HACD1, HBG1, HBM, HBQ1, HBZ, HELZ2, HMGB3, HMGN5, HNRNPA1L2, HNRNPA1L3, HYAL3, ICA1, ICAM4, IFITM10, IFT140, IGF2, ING2, IRF2BPL, IRF7, JAM2, KCNK5, KCNK6, KCNT1, KHDRBS2, KIF4A, KLF1, KLHL17, KLHL33, KRT18, LCN2, LDLRAD2, LGALSL, LINGO3, LLGL2, LRRN3, LSM3, LTF, LTK, LYL1, LYSMD1, LYSMD4, MACROD2, MAFA, MCOLN1, MICALL2, MLF1, MOCS1, MST1, MTIF3, MUC6, MUSTN1, MXD3, MXD4, MYH11, MYO1B, NETO1, NOXA1, NPIPA7, NRN1, NRXN2, NSMF, NTNG2, OIP5, OLFM4, OPHN1, OR2M3, OR2W3, ORC6, OSBPL5, PADI6, PANK1, PANX2, PBDC1, PBK, PCDHGB4, PCOLCE2, PCSK1N, PHF14, PIGQ, PKP2, PLGLB1, PLGLB2, PLXNA4, PMF1-BGLAP, PNMA3, PNMA6A, PNPLA2, PPM1J, PPP1R35, PPP1R37, PPP2R5B, PRR11, PRR5, PRSS21, PRSS35, PRXL2A, PSMC1, PTGDS, PTK7, QRICH2, RAMP1, RANBP10, RAP1GAP, RBM38, RETN, RIBC1, RILP, RNASE2, RNASE3, RNF123, ROGDI, RP9, RTN4IP1, RTRAF, RUNDC3A, RUSC2, RWDD1, SARNP, SAXO2, SBNO2, SCARF2, SCRT2, SEC62, SEMA6B, SGIP1, SHARPIN, SHISA9, SHROOM1, SIK1, SKA3, SLAMF8, SLC14A1, SLC25A37, SLC34A1, SLC4A10, SLC6A9, SLC7A5, SMIM1, SNRNP35, SNRPD1, SORBS1, SPAG5, SPC24, SPON2, SPRN, ST6GALNAC4, ST8SIA1, STAP1, STK33, STMN1, STOX1, STXBP6, TARM1, TARP, TCF3, TEAD3, TFDP1, TFR2, TIMM8A, TINCR, TMCC2, TMEM255B, TMEM86B, TMIGD2, TNFAIP6, TPRG1, TPX2, TRAPPC5, TSPOAP1, TTC38, TTC39A, TTK, TUBB2A, TYMS, UBXN6, UNC93B1, USP10, VIT, VMO1, WNT5B, XRRA1, YOD1, ZHX1-C8orf76, ZNF165, ZNF467, ZNF485, ZNF579, ZNF771, ZNF829, ZNF90, ZNG1F

Column: DataSheet2.xlsx-ALL_DEGs-Gene_name
Genes (291): ABCA2, ABCC9, ABCF2-H2BK1, ABHD17A, ACCS, ACHE, ADAM12, AGT, AIF1, AIRE, AJAP1, ANKRD9, ANKS1B, ANLN, ANP32B, AOC3, AP2A1, ARHGAP23, ARVCF, ASCL2, ATP6V0C, B9D1, BLVRB, BMP1, BTNL9, C12orf42, C15orf61, C1orf122, C2, C4B, CALD1, CARM1, CARMIL3, CBX2, CCDC34, CCDC78, CCNA2, CCNB1, CEACAM6, CEBPB, CEBPD, CFAP45, CFDP1, CHAC1, CHMP4A, CIMAP1B, CIRSR, CLEC2B, CLYBL, CNBD2, CNRIP1, COMTD1, CORO7-PAM16, CRISP3, CRYBG2, CTH, DEFA1, DHRS13, DIPK1B, DLGAP3, DLK2, DNAAF4, DNAJC1, DNAJC7, DNTTIP2, DONSON, EEF1A2, EEF1AKMT1, EIF5B, ENAH, ERF, ERGIC2, ESM1, ESPN, EXO1, FAM111B, FAM161B, FECH, FEM1A, FHDC1, FHIT, FIGNL2, FLT4, FOLR3, FRG1, FSTL4, FXN, GABRG2, GALNT8, GBP2, GIPR, GNA12, GP1BB, GPATCH4, GPR146, GSTM3, GTSF1, H2AC25, HACD1, HBG1, HBM, HBQ1, HBZ, HELZ2, HMGB3, HMGN5, HNRNPA1L2, HNRNPA1L3, HYAL3, ICA1, ICAM4, IFITM10, IFT140, IGF2, ING2, IRF2BPL, IRF7, JAM2, KCNK5, KCNK6, KCNT1, KHDRBS2, KIF4A, KLF1, KLHL17, KLHL33, KRT18, LCN2, LDLRAD2, LGALSL, LINGO3, LLGL2, LOC102724971, LRRN3, LSM3, LTF, LTK, LYL1, LYSMD1, LYSMD4, MACROD2, MAFA, MCOLN1, MICALL2, MLF1, MOCS1, MST1, MTIF3, MUC6, MUSTN1, MXD3, MXD4, MYH11, MYO1B, NETO1, NOXA1, NPIPA7, NRN1, NRXN2, NSMF, NTNG2, OIP5, OLFM4, OPHN1, OR2M3, OR2W3, ORC6, OSBPL5, PADI6, PANK1, PANX2, PBDC1, PBK, PCDHGB4, PCOLCE2, PCSK1N, PHF14, PIGQ, PKP2, PLGLB1, PLGLB2, PLXNA4, PMF1-BGLAP, PNMA3, PNMA6A, PNPLA2, PPM1J, PPP1R35, PPP1R37, PPP2R5B, PRR11, PRR5, PRSS21, PRSS35, PRXL2A, PSMC1, PTGDS, PTK7, QRICH2, RAMP1, RANBP10, RAP1GAP, RBM38, RETN, RIBC1, RILP, RNASE2, RNASE3, RNF123, ROGDI, ROPN1L, RP9, RTN4IP1, RTRAF, RUNDC3A, RUSC2, RWDD1, SARNP, SAXO2, SBNO2, SCARF2, SCRT2, SEC62, SEMA6B, SGIP1, SHARPIN, SHISA9, SHROOM1, SIK1, SKA3, SLAMF8, SLC14A1, SLC25A37, SLC34A1, SLC4A10, SLC6A9, SLC7A5, SMIM1, SNRNP35, SNRPD1, SORBS1, SPAG5, SPC24, SPON2, SPRN, ST6GALNAC4, ST8SIA1, STAP1, STK33, STMN1, STOX1, STXBP6, TARM1, TARP, TCF3, TEAD3, TFDP1, TFR2, TIMM8A, TINCR, TMCC2, TMEM255B, TMEM86B, TMIGD2, TNFAIP6, TPRG1, TPX2, TRAPPC5, TSPOAP1, TTC38, TTC39A, TTK, TUBB2A, TYMS, UBXN6, UNC93B1, USP10, VIT, VMO1, WNT5B, XRRA1, YOD1, ZHX1-C8orf76, ZNF165, ZNF467, ZNF485, ZNF579, ZNF771, ZNF829, ZNF90, ZNG1F

Column: DataSheet2.xlsx-UP_DEGs-Gene_id; DataSheet2.xlsx-UP_DEGs-Gene_name
Genes (146): ABCA2, ABHD17A, ACHE, ADAM12, AIRE, AJAP1, ANKRD9, AOC3, AP2A1, ARHGAP23, ARVCF, ASCL2, ATP6V0C, BLVRB, BMP1, C15orf61, C1orf122, C4B, CARM1, CARMIL3, CCDC78, CEBPB, CEBPD, CHAC1, CIMAP1B, CNRIP1, COMTD1, CORO7-PAM16, CRYBG2, DHRS13, DIPK1B, DLGAP3, DLK2, ERF, ESPN, FECH, FEM1A, FHDC1, FIGNL2, FLT4, FOLR3, GIPR, GNA12, GP1BB, GPR146, H2AC25, HACD1, HBG1, HBM, HBQ1, HBZ, HELZ2, HYAL3, ICAM4, IFT140, IGF2, IRF2BPL, IRF7, KCNT1, KHDRBS2, KLF1, KLHL17, LINGO3, LLGL2, LTK, LYL1, MAFA, MCOLN1, MICALL2, MST1, MUSTN1, MXD3, MXD4, MYO1B, NOXA1, NPIPA7, NRXN2, NSMF, NTNG2, OR2W3, OSBPL5, PANX2, PCDHGB4, PCSK1N, PIGQ, PKP2, PLGLB2, PLXNA4, PMF1-BGLAP, PNPLA2, PPM1J, PPP1R35, PPP1R37, PPP2R5B, PRR5, PRSS35, PTGDS, PTK7, RAMP1, RANBP10, RAP1GAP, RBM38, RILP, RNF123, ROGDI, RUNDC3A, RUSC2, SBNO2, SCARF2, SEMA6B, SGIP1, SHARPIN, SHROOM1, SIK1, SLC14A1, SLC25A37, SLC34A1, SLC4A10, SLC6A9, SLC7A5, SMIM1, SORBS1, SPON2, SPRN, ST6GALNAC4, TCF3, TEAD3, TFDP1, TFR2, TINCR, TMCC2, TMEM86B, TMIGD2, TRAPPC5, TSPOAP1, TTC38, TTC39A, TUBB2A, UBXN6, UNC93B1, VMO1, YOD1, ZNF165, ZNF467, ZNF579, ZNF90

Column: DataSheet2.xlsx-DOWN_DEGs-Gene_name
Genes (145): ABCC9, ABCF2-H2BK1, ACCS, AGT, AIF1, ANKS1B, ANLN, ANP32B, B9D1, BTNL9, C12orf42, C2, CALD1, CBX2, CCDC34, CCNA2, CCNB1, CEACAM6, CFAP45, CFDP1, CHMP4A, CIRSR, CLEC2B, CLYBL, CNBD2, CRISP3, CTH, DEFA1, DNAAF4, DNAJC1, DNAJC7, DNTTIP2, DONSON, EEF1A2, EEF1AKMT1, EIF5B, ENAH, ERGIC2, ESM1, EXO1, FAM111B, FAM161B, FHIT, FRG1, FSTL4, FXN, GABRG2, GALNT8, GBP2, GPATCH4, GSTM3, GTSF1, HMGB3, HMGN5, HNRNPA1L2, HNRNPA1L3, ICA1, IFITM10, ING2, JAM2, KCNK5, KCNK6, KIF4A, KLHL33, KRT18, LCN2, LDLRAD2, LGALSL, LOC102724971, LRRN3, LSM3, LTF, LYSMD1, LYSMD4, MACROD2, MLF1, MOCS1, MTIF3, MUC6, MYH11, NETO1, NRN1, OIP5, OLFM4, OPHN1, OR2M3, ORC6, PADI6, PANK1, PBDC1, PBK, PCOLCE2, PHF14, PLGLB1, PNMA3, PNMA6A, PRR11, PRSS21, PRXL2A, PSMC1, QRICH2, RETN, RIBC1, RNASE2, RNASE3, ROPN1L, RP9, RTN4IP1, RTRAF, RWDD1, SARNP, SAXO2, SCRT2, SEC62, SHISA9, SKA3, SLAMF8, SNRNP35, SNRPD1, SPAG5, SPC24, ST8SIA1, STAP1, STK33, STMN1, STOX1, STXBP6, TARM1, TARP, TIMM8A, TMEM255B, TNFAIP6, TPRG1, TPX2, TTK, TYMS, USP10, VIT, WNT5B, XRRA1, ZHX1-C8orf76, ZNF485, ZNF771, ZNF829, ZNG1F

Column: DataSheet2.xlsx-HZ-specific-Gene_id
Genes (16): ATXN10, CCR5, CRNKL1, DEFA1, EIF2A, HDAC2, HSPA4, LOC128706665, PDXK, PITPNC1, PLXDC2, RTRAF, STT3A, TARP, TXNL1, UTS2

Column: DataSheet2.xlsx-HZ-specific-Gene_name
Genes (16): ATXN10, CCR5, CRNKL1, DEFA1, EIF2A, HDAC2, HSPA4, MKKS, PDXK, PITPNC1, PLXDC2, RTRAF, STT3A, TARP, TXNL1, UTS2
